Paper: PMC8566719
Gene lists read by software from the paper's tables and supplementary files (Rummagene). Names were converted to human gene symbols, whatever the organism studied; row order is not kept.

Column: Table3.XLS-G2_vs_G1_all_mut_cancer_census-Table_S3_Significantly_mutated_census_genes_between_group_2_G2_and_group_1_G1_subgroups
Caption: Click here for additional data file
Genes (16): TBX3 KDM6A AFF3 TPR TRIM24 CRNKL1 ZNF429 ATR LIFR AMER1 PIK3CA IGF2BP2 ALK CDH1 CREBBP AKAP9
